Paper: PMC12824153
Gene lists read by software from the paper's tables and supplementary files (Rummagene). Names were converted to human gene symbols, whatever the organism studied; row order is not kept.

Column: 41467_2025_67452_MOESM3_ESM.xlsx-Supplementary_Data_1-Gene
Genes (1677): NQO1 POMGNT2 SAT2 KHK GGCT GUCY2D EZH1 HK3 DHFR2 HACD4 A4GALT POLR2L FXN GUK1 OXSM AGA ACP1 UAP1L1 ACOT8 B4GALT4 GPX3 TAT PLCZ1 ATP6AP1 SMYD2 GGH ST3GAL4 UROC1 CPT1A GSTO1 TYRP1 HYAL2 NOS3 MGAT4A DBH DDO LYPLA1 ST8SIA5 RRM2 ENO4 MSMO1 GDPD3 ACSF3 CA3 FLAD1 GOT1 NPR1 ALOX15B TPK1 PCYOX1 PNLIPRP2 DGLUCY PLA2G4B CYP2S1 AMDHD1 ENPP6 CYP3A7 COX4I1 FUCA2 AKR1B10 ADCY1 HSD17B6 GPAT4 ASL PIGK FUT5 PIP4K2B IDH3A ETHE1 ALDH1L2 RIMKLA COX6C HACD1 CHST8 B4GALNT3 POLR3A B3GLCT GALNT3 FMO3 GYG2 UPP1 COX15 UGT2B11 G6PD POFUT2 ADCY6 SUCLG2 MTHFD2L NT5C1B-RDH14 PCCA ANPEP TFRC PLB1 SMPD1 B4GALNT1 TXNDC12 B3GALT4 SOAT1 ALG12 PANK3 HMGCS1 LDHC ADH4 NDUFS5 MTHFD2 CYP27C1 IL4I1 ATP6V0E2 MCEE GADL1 NMNAT3 PDE5A GLUD1 GAMT ATP5ME GSS DHRS3 PAFAH1B1 NMRK1 PLOD2 ALDH2 AHCY IDNK HSD17B2 SMPD3 ACSM3 CKM GALNT16 HPD EHHADH PECR NT5C1B ECHDC1 ALDOB NT5E RPE65 NT5C AMY2B PKLR NDUFC2-KCTD14 NDUFS3 HSD17B4 PLCG1 GDA ARSA ENTPD3 KYAT1 ADA2 NAT8 PLPP3 AK8 DCXR PMM2 GPX8 ADPRM TPMT FNTA ATP5MF ADSL ME1 GPAT2 ASRGL1 ELOVL5 PIK3CD PNPLA4 TM7SF2 DGKZ POMT1 MDH2 TMEM86B CYP2C18 HSD17B8 B4GALT6 DOLPP1 ATIC MTFMT B3GAT2 PLA2G5 IDH3B GANC GCNT1 DCT SIRT1 ATP6V1B1 UGT1A5 LSS PANK2 WT1 POLR2J CYP4A22 PCYT2 GPLD1 ST3GAL2 RPE CEL AMPD2 PGAP1 ALDH1A2 ST6GAL2 AK9 UGT1A4 GPX5 FKRP GCNT3 LHPP SIRT2 GALNS AKR7A3 SELENOI TKFC NDUFB4 GAL3ST1 ENPP2 PDHB PPCS NOS1 NF2 FECH GALM LAP3 PNPLA7 STT3A FIG4 FBP1 FUT6 POLR2D THEM4 OGDH PYCR2 NUDT16 ST8SIA1 CYP2E1 SHMT1 ALG11 MIOX HMGCS2 VNN2 PLA2G3 GALNTL6 PYGM PLA2G2E CYP4A11 POLR3F PFAS C1GALT1C1 RBKS PDE1C ALPG DLD SELENBP1 GCLC NDUFB2 POLE2 VKORC1L1 KMO ITPKA DEGS1 SHMT2 MINPP1 FDFT1 SULT2B1 BCKDHB UGT2B7 NEU2 PNLIPRP1 MCCC1 ACAD8 AMY1B GLO1 ACOD1 PCYT1A SGSH SCD5 MGAT3 ENOPH1 MTHFD1L PDE8B LCT PRUNE1 MOGAT3 CSGALNACT2 UGT1A10 PDXP COMT ACLY NANS ALDOC NAMPT DBT STS AHCYL2 CYP17A1 ACO2 NT5C1A GAPDHS HMOX1 POLR1B CYP2R1 ALG14 NDUFA2 ACYP2 SUCLA2 GALNT17 ACSM2A QPRT EPHX1 NAGLU SRR PIGM CYP11A1 CYP2F1 TXNRD2 MOCS2 AFMID EPHX2 LDHAL6A ST3GAL1 CYCS HMBS POLA1 LYPLA2 CNDP2 P4HA1 SDHB PIK3C2A KMT5C IDO1 GUCY2F NDUFA9 NT5C3A PLCH1 PRPS1L1 TUSC3 GALK1 CA5A IDH2 PKM BCKDHA NEU4 TST PIP4K2A RB1 BCAT1 HYI AMY1A GLA ACAA2 GALNTL5 MAN1B1 HSD17B12 CYP7A1 PISD PDE3A GYG1 FUT7 UQCRHL POFUT1 CA2 POLR3G AGPAT3 PCCB G6PC2 TKTL1 CTPS2 POLR2F PHYKPL RDH5 GGT5 ATP6V0D1 PRIM2 GALNT9 CRLS1 UGT2A3 PDE11A ITPKB CYP26A1 SRD5A3 TMLHE COXFA4L2 UCK1 LCLAT1 B4GALT3 MIF TCIRG1 PIGP ACACB SETDB1 MTMR3 CA4 AOX1 FBP2 B4GALT7 GCAT MOCS1 CYP2A13 ACOT7 ATP6V1G3 ASAH1 CHSY1 SCP2 LRTOMT PDE6G MAN1A1 GAA PDHA1 CHST15 ENTPD6 PIGT AGK PIGQ HAO2 PNLIP CHKB PGM2 NADSYN1 HSD17B7 IDH3G COX7B SPTLC2 POC1B-GALNT4 CHST2 PI4K2A GGT6 ACOT12 CYP2C8 PRPS1 HS3ST2 NDUFA10 L2HGDH MOCOS ACADS KMT2B CPT1C GFUS HK1 UGDH DEGS2 GUSB MTMR2 PIP5KL1 DHRS9 FH DGKG PIGY NDUFA7 NAT1 CYP19A1 PAH ENTPD1 LPCAT2 CYC1 EXTL3 UAP1 POLD4 POLR3GL LBR HIBCH PNPLA3 PDSS2 DPYS XYLB SOAT2 SDS L3HYPDH UQCR10 KMT2E ATP5PD AMY1C ACOT2 GPX2 POLR3E ACP2 GLUD2 GSTM5 KYNU FUT9 ATP6V0B PCBD1 B4GALT5 ADO SULT2A1 ACADSB GXYLT1 CYP3A4 ARG2 UGT2A2 LPIN3 CA12 B3GALT6 TKTL2 PIGG AKR1C4 TPH2 PLCB1 MAN1A2 MBOAT7 ALG1 PIGB PGD PDE7A PLCH2 NNMT BPGM ACOT1 GNPDA1 PTGDS SIRT7 COLGALT1 HS3ST5 GUCY1A1 TK1 MGAT5 NDUFB8 GUCY1B1 DNMT3B SEPHS2 ALOX5 HDC CYP27B1 SGMS1 GALNT4 ALDOA SUCLG1 CMAS ADCY5 HLCS CHST1 DCK AKR1D1 PPIA POLR1D CYP24A1 ATP6V0A1 BTD COLGALT2 AMD1 NDST4 POLD3 POLR1H DGKE SGPP1 ALG8 KDSR ENO1 AGPAT4 MTMR6 COX6A2 GNE UST UGT8 LRAT NDUFB9 AK1 NDUFB1 TBP LPCAT3 INPP5B DNMT3A AK3 OPLAH APC RDH8 GFPT1 GPHN POGLUT1 GSR CYP4F2 ALG5 PAPSS1 CHST14 ATP5MC2 HGSNAT COX11 POLE UGT2B4 SETD1A PLD1 PFKFB3 MOGAT1 GSTA2 PRDM9 DGKQ NADK2 PIGA PFKL CYP11B2 ADH1B TH GSTT2B MCAT CSAD NME1-NME2 PGLS GALNT12 B3GNT5 HMGCLL1 FKTN UPP2 CYP4F3 ADK EARS2 LPIN1 OTC DDOST ALAD ACO1 ATP4B AK6 INPP4B POLR1F ENPP3 ALG10 POLR2K ADCY4 ADH7 MGAT4C ALDH1L1 ALG10B PDXK PLCE1 COQ7 GFPT2 PNPO PI4KB AMPD3 CPS1 MTMR8 NT5C3B H6PD ADPGK COQ3 KYAT3 PLA2G6 PLD2 HS3ST3B1 PGAM1 ADSS2 C1GALT1 SRD5A1 POMK TPI1 TGDS CERK ATP5PB NSD2 AGL HYAL3 CHPT1 ACADL GMPPB MGST2 PLA2G1B PTGES3 MTR CYP26B1 BBOX1 GMPS COX6A1 NDUFS2 KMT2D TPH1 GATM NSD1 PIP4K2C ACAT2 ACSL1 XDH PNPLA6 GCK UGT2B15 NDUFA11 MTMR1 UGT1A7 GSTA4 PANK1 GALNT8 HK2 PIP5K1A SETD1B SEPSECS POLA2 ALPI NF1 ALDH6A1 KMT5A UPRT PIK3CB DAO CYP2U1 SARDH UXS1 COQ2 ETNPPL GPD1L PDE1A CA9 GSTM3 DHRS4L2 EZH2 ENGASE GMPR2 SIRT5 NDUFC1 PIK3CG DGAT2 RPN1 ARSB AADAT ACTB PIGZ CMPK1 HDDC3 GALNT14 ATP5PF ELOVL6 ATP6V0E1 HS2ST1 ST6GALNAC1 EHMT2 NTPCR GNPDA2 LIAS CYP11B1 CNDP1 UQCRB DERA HEPH ACSL3 HMGCL CHST3 POLR2B PIGN UQCRH APIP CBR3 SORD PLAAT3 CA1 AKR1C1 RDH16 SEPHS1 DHRS4 NPL CYP1A2 NPR2 PYCR1 ASPDH ASS1 NAGK ENO2 PLD4 PLCD3 GBE1 POLR3C ETNK1 ACSBG1 MFNG FTCD SETD7 MGAT4B SQLE ACOX2 MARS2 PLA2G10 HPSE2 PLA2G7 GSTA3 CYB5R1 CRYL1 MOGAT2 P4HA3 PIGW NDUFV1 PFKFB4 GPD1 PPA2 PRIM1 AK4 AGMAT COX7A2L PMVK HMGCR BLVRA SCD NME2 AKR1C2 PDE2A MANBA PLA2G2D STT3B NSD3 TYMP SRM DLAT MAT2B CKMT1A LTA4H NDUFB10 COX17 INPPL1 POLR3H ATP12A SUV39H1 GUCY1A2 CYP26C1 ST6GAL1 POLR2J2 LPCAT4 CEPT1 MTMR4 GMDS CHAT TDO2 NAGA CARNMT1 SDSL MPO PGAM4 CYP2D6 PDE6B SLC27A5 FCSK CH25H NME7 MAN1C1 PIK3C2B PFKFB2 NDUFA13 DNMT1 GALT ITPK1 SCLY XYLT2 UCK2 NUS1 ENPP4 ACADVL MTHFR GALNT11 ENTPD4 SPTLC3 NMNAT1 ADCY2 BDH2 DGKD ATP6V0D2 GK2 UGT2A1 AGXT FMO5 CTPS1 COX7C PIGF RFK ALDH5A1 DHRS11 SMAD2 B3GNT6 B3GNT2 NDUFV2 NNT ATP5MC3 SAT1 GLS PDE6D LIPC NDUFA3 PGM3 GALNT5 MPI GALNT2 PLCD4 POMGNT1 HAGH HADH ZMPSTE24 MTHFD1 CAD ALOX12B COQ6 CHST4 SMPD4 B2M POMT2 ALG2 PLA2G2F PHACTR1 NSDHL IDI2 PLA2G4C FMO2 HEXD MGLL ALG6 ATP5F1B ACP5 CHST11 MMAB HYAL4 ALDH1A3 UGT2B17 PIK3CA ALG3 SMAD4 NME4 GOT2 CYP2C9 HPRT1 ACSL5 POLR1C ALPL NDUFA12 SYNJ2 ADSS1 GK PTEN COXFA4 CERS5 IMPA2 BDH1 PIK3C2G AHCYL1 MGST3 ACAT1 NEU1 GLYCTK POLR2A PLOD3 SULT1E1 FNTB BHMT2 HNMT NDST3 TECR ADI1 B3GALNT1 HSD11B2 PPAT COQ5 HMOX2 MAN2B1 BST1 ACER3 FMO4 AKR1C3 GART EBP UCKL1 PTGS1 UGT1A6 PYCR3 MOGS NUDT9 ADCY8 ATP6V1E2 ATP6V1F HSD17B10 COX5A GGCX CYP1A1 PIGC CYP2A6 PGK2 GSTM1 GPD2 ETNK2 AOC3 DGKB TP53 DPM3 CERS4 CD38 PRDM7 ACSS3 ALDH1B1 HS6ST3 ATP6V0A2 AWAT2 ALDH3A2 B4GALT2 HADHB ATP5PO ATP6V1C1 PLA2G2A COX7A1 AK7 PFKFB1 LTC4S CTH ABAT CA8 PIGS B3GNT4 CPOX ATP6V1G2 PSPH EXT2 LIPF ACER1 FAH RPLP0 AGXT2 ST6GALNAC6 HS3ST3A1 MAN2A1 PIGL GNS FUT3 CAMKMT PDE6A GPI COX8C PFKM GSTT2 CHST10 GSTM4 DHFR XYLT1 OXCT1 SACM1L TYMS PRDM2 DGUOK YWHAZ HYKK CHAC1 B3GALNT2 GBGT1 GAPDH DPM2 PLA2G4D IMPA1 NADK PLCB2 EXT1 JMJD7-PLA2G4B ME2 GPAA1 GPT2 PYGB PFKP FDPS CHIA HEXB RIMKLB LIPT2 GNPNAT1 NDUFA1 CYP21A2 TIGAR PLD3 GGT1 HSD3B2 ENO3 IVD HSD11B1L AASDHPPT SGPL1 ACSM2B DHCR7 CHPF GCSH ATP6V0A4 LALBA PPT2 GPX7 NT5M AMACR GALNT10 OCRL ST6GALNAC5 FASN ACOX3 HAAO LPIN2 AMY2A POLR1A NDUFB5 PDHX ATP5F1A GBA1 ELOVL3 GALC PTGS2 POLR2H APRT NUDT5 MAOA PDE4B SETD2 CDS2 UQCRC1 UQCRFS1 ALDH18A1 FADS2 ACSS2 ADCY7 PAFAH1B2 IDS PYGL ACOX1 HS6ST1 NDUFB11 ST6GALNAC4 RFNG TK2 PGP RDH11 CDO1 ACSM6 ALDH3A1 PGM1 POLE4 ALDH4A1 COX8A MGAT2 INPP1 AMPD1 GSTM2 RENBP LDHB PTS ACER2 CERS2 SQOR UGP2 AGPAT5 GMPR POLR2E SPTLC1 MPST CHST9 PIP5K1C G6PC3 SDHD CYB5R4 CYP3A5 GLS2 PAICS AACS COX7A2 AKR1A1 INPP5E KMT2A UGT2B10 KMT5B GALNT6 FAR1 GALNT13 ACHE OGT ALG13 UGT1A1 CBR1 HSD17B1 CMPK2 GALNT7 GPX4 GPCPD1 DPM1 ASPNAT PLA1A ASPA DHCR24 COX6B1 PPT1 GGT7 ADH1A GCLM SDHA DHODH HOGA1 IMPDH2 PGAM2 UQCR11 FAHD1 PDE6H CYP27A1 TYR GSTO2 PHOSPHO1 INPP5K ALDH8A1 MAN2A2 MTM1 PLCB4 GLUL COASY ACY1 RRM2B ALDH1A1 DSE PAFAH2 PTDSS2 GRHPR PNPLA2 CPT2 ATP5MG COX7B2 INMT ALDH3B1 PLOD1 RRM1 PDE3B LFNG MAT1A CAT NDUFS6 CDIPT DCTD ASAH2 CKMT2 DAD1 LARGE2 PNLIPRP3 COX5B LARGE1 SC5D AMT MGAT5B MRI1 HS6ST2 ELOVL7 HACD3 CES2 SPR RDH12 ST6GALNAC3 LCAT OXCT2 GPX1 PLA2G4A PTGIS AK2 GNMT GALNT15 CHIT1 CPT1B ECI1 PLA2G4E PRPS2 ATP5F1E BLVRB PI4K2B PLA2G15 MTMR14 PLPP5 BPNT2 MCCC2 ALAS1 CYB5R5 HS3ST1 B3GALT1 DDC G6PC1 CYP46A1 SETD3 SUOX PDE8A ENTPD5 ACSBG2 EHMT1 SIRT3 ALDH7A1 ALOX15 NMNAT2 GAD2 ALDH3B2 ENOSF1 PTDSS1 AANAT ST3GAL3 OLAH ENPP1 HKDC1 ATP5F1D TXNRD1 MTAP DMGDH NDUFS1 PIKFYVE B3GAT1 ST3GAL6 UGCG CHST13 MVK UGT2B28 ODC1 INPP5J MDH1 ST20-MTHFS NDUFS8 ATP6V0C GALNT18 PHGDH FHIT NANP CHKA SETDB2 CERS1 GCNT4 A3GALT2 MAN2B2 PRODH NDUFA6 PIGU SMOX NUDT2 DPAGT1 OGDHL NDUFB3 LDHA EXTL1 NFS1 EPRS1 BRCA2 CYP51A1 B4GALT1 CERS6 INPP4A NDUFAB1 PAFAH1B3 COX10 ACSM1 PLCB3 ACSM5 ACSS1 HPGDS NEU3 BAAT ENTPD8 GSTP1 PNMT CA13 ATP6V1G1 RCE1 ATP6V1C2 CYP39A1 PDE4A CHSY3 THEM5 EOGT AGPS CYB5R2 ALPP ATP5F1C POLR3B PPCDC UGT1A3 ATP6V1H CHPF2 TALDO1 SETMAR NMRK2 AKR7A2 MGST1 NDUFS4 HAL SRD5A2 PI4KA NAT2 CA5B NDUFB6 ACADM ATP6V1E1 GNPAT LIPG CARNS1 AASS IDUA UGT1A8 ENTPD2 BPNT1 ASNS ALLC IPPK ST3GAL5 HSD17B3 VHL CYB5R3 NAGS ME3 DCTPP1 ADCY3 NDUFC2 SDHC FUT4 POLD1 RETSAT NAPRT FAR2 NDST1 UQCRQ RPN2 HSD3B1 PNP EXTL2 GSTA5 ADH5 COX4I2 DGKH ATP5MC1 PANK4 GYS1 B3GNT7 GPAM ATP6V1B2 UROS ATP4A DPYD ISYNA1 MBOAT2 GANAB PIK3C3 NOS2 AGPAT1 ACMSD SI AGPAT2 NDUFS7 SPHK2 B3GALT2 FUCA1 GALNT1 GMPPA ASH1L TREH CBR4 PRDM6 MLYCD PDHA2 PAPSS2 IMPDH1 BHMT SDR16C5 ADCY9 UGT1A9 CA7 PRDX6 P4HA2 CYP2J2 SIRT4 CBS HGD MAT2A CKB GLCE CHST6 TXNRD3 UQCRC2 CA6 POLR2G PDE10A SGMS2 PGM2L1 POLR3D NUDT12 THTPA DLST SUV39H2 FMO1 PCK2 DOT1L B3GALT5 ACSL4 GLB1 DUT CYP2C19 ECI2 LDHAL6B GBA2 CDA PLA2G12B POLR3K MGAM LDHD CYP8B1 DGKI NIT2 RXYLT1 GPT QDPR PEMT TPO PCK1 HPSE BCAT2 ENPP7 PSTK PTGES2 CHDH NT5C2 GCNT2 GXYLT2 FUT8 UMPS PCYT1B B3GNT3 MVD LIPT1 CSGALNACT1 HSD3B7 PLPP4 ELOVL1 NME3 PDE4C UROD PIPOX GPX6 RGN POLR1E PNPT1 CANT1 NME6 SYNJ1 CERS3 GUCY2C IDH1 PDE4D NDUFA5 URAD PCBD2 SGPP2 CS COX6B2 ACSM4 FUT1 XXYLT1 HCCS ACSL6 GSTT1 AOC1 CHST7 FPGS AOC2 DHDH KL SMPD2 GCDH CYP4F8 SPAM1 INPP5F HADHA INPP5D HIBADH ACAA1 LPL SMYD1 FADS1 PIGO PGK1 IDI1 HYAL1 DGAT1 UPB1 POLR2I GDPD1 LIPA ICMT ADH6 MGAT1 PTGES DHTKD1 PRODH2 ALG9 ATP6V1D DGKK PSAT1 PPOX TKT PLA2G4F CES1 PMM1 GSTK1 CYP2B6 CA14 CKMT1B GSTA1 LPCAT1 GGPS1 ADCY10 PLCD1 SLC33A1 NDUFV3 PGS1 PDE1B HSD11B1 ACOT4 CP ELOVL2 DHDDS PC GLDC MTMR7 PIGV POLR2C PIGX TBXAS1 GAD1 FOLH1 AK5 NDUFA8 ACACA PIP5K1B MMUT GALE CHST12 PDE9A IPMK SMS PLA2G12A KMT2C MTHFS GYS2 VNN1 PIGH MECR GSTZ1 PDSS1 OAT DTYMK LPGAT1 NME1 AUH PLPP2 RDH10 B4GALNT4 B3GAT3 GCH1 ITPA POLD2 HACD2 MBOAT1 ALDH9A1 PPA1 CDS1 ECHS1 NDST2 BRCA1 ALAS2 ABO ACYP1 SMYD3 PDE6C DGKA PHOSPHO2 GLYAT ELOVL4 FUT2 SIRT6 RPIA NDUFB7 AMDHD2 POLR2J3 PRXL2B PLPP1 ITPKC AKR1B1 BCO1 MAN2C1 HEXA VKORC1 DOLK SPHK1 ATP6V1A INPP5A MAOB ARG1 ALOX12 HAO1 CHAC2 PDE7B POLE3 ADA CYP7B1 PLCG2 CYP1B1

Column: 41467_2025_67452_MOESM3_ESM.xlsx-Supplementary_Data_2-gene_id
Genes (1666): PLD3 ATP5PO ATP5F1A NNT CHKB GLCE ACAA2 PTDSS2 HADH SRR SIRT3 PDE4A GALNT18 PHOSPHO2 AKR1B10 UXS1 LIPG DHRS4 NUDT12 GMPR LIPA HAO2 B3GNT2 TPH2 SUOX MOGS DLST MAOB ACADL ALDH1B1 B3GALT2 COXFA4L2 CTPS2 VKORC1L1 PI4KA CEPT1 ALDH1A2 PLCH2 RPN2 DPM3 GXYLT2 GALNS CBR4 FTCD PDHB PDE6B SMPD3 ST6GALNAC1 GLDC UQCRB BST1 PLA2G3 NDUFA5 DGKA CYP2R1 ACAA1 HKDC1 ACADSB GCH1 PLCB3 PANK2 RPE KMT5C ACO1 IMPDH2 PDE1B POLR3D ALDH6A1 DHTKD1 PIK3C2B ATP6AP1 PLPP2 XYLT2 ATP6V1G3 SULT1E1 ENPP6 POLR3H MOGAT3 SETD3 CYP2E1 HYKK CDA B4GALT4 ST3GAL6 CHKA ALG2 GPAA1 LDHC ALPI ACSF3 PIGG PDE2A SDS ADA ENTPD3 GAPDH INPP5F LPCAT3 DPYS BRCA2 MGAM PIK3CA ACSS2 CYB5R4 GXYLT1 FLAD1 RPN1 KL MGST3 AKR7A2 PNLIPRP2 ENTPD6 AACS SMPD2 NDUFS3 PFKFB3 MAN1A2 CP HNMT TCIRG1 TIGAR IPPK AKR1D1 MTMR8 YWHAZ GAMT PRDM2 HYAL2 AK5 COX8C SIRT7 CHAC2 COX7B GALNT6 GALNTL5 GFPT2 ALDH9A1 PFKL CHST9 FCSK CHIT1 DCK CYB5R2 TYMS ACSM5 PIGS AK8 PLPP4 ACOT7 FDFT1 BPGM PIGK POLR1C SETMAR ACOX1 GBE1 NSD3 ADH5 CKB NDUFA9 POLR3E KMO EXTL1 COQ3 ETNK1 UPB1 ACER1 ADI1 MARS2 SDHD ENTPD8 CYP27A1 FUT5 SYNJ1 AK2 PLCH1 PSTK IMPA2 CERK PDE7B SMYD2 CAMKMT MTMR4 BDH2 FMO4 EXT1 LPIN1 LIPT2 ACO2 ST3GAL5 HOGA1 DLAT ENO1 GSTO2 CYP3A7 OLAH MGLL GYS2 ALOX15B PLA2G2A MGAT1 PPT2 NDUFB7 CHST2 HS3ST3B1 PEMT MGAT3 ACACB AHCYL2 ALAS2 PNLIP ALPP NME6 GMPR2 CYP11B1 GLB1 PTDSS1 DGKE APIP APRT ACSL1 INPP1 ATP5F1E ENTPD5 PYCR3 CHST6 IDH3G SGPP1 POLR2J NANS GPT2 BRCA1 STT3B PNP IMPA1 RDH5 AMPD1 POLA2 ECI2 ALPL PDE6A HACD4 PDE6H PNLIPRP1 CHAC1 PGAP1 CS NDST1 ALOX12 COX15 FUT7 LDHAL6A MTHFD1L HSD17B12 PLAAT3 B3GAT3 CYP2A6 RDH16 PTGES SMPD4 CHST15 ACAD8 PTEN GPX1 VHL MSMO1 LRTOMT TK2 PCYT1B PTGIS NSDHL POGLUT1 ENPP4 GALNT13 NQO1 MTFMT ALDOC ALDH5A1 GDPD3 PLA2G2E KHK SUV39H1 HSD17B7 POLR2E NT5C1B NAT2 MTR AASDHPPT BLVRA ACSM2A NME1-NME2 CYP39A1 CBS NOS2 NUDT5 CYP26A1 FOLH1 DHCR7 PTGDS GLUL PSPH GBGT1 PYCR1 IPMK PIGN DOT1L MAN2A1 PIP5K1C LCT CHST10 LCAT PHOSPHO1 GSTA4 IDH3B DCXR FMO3 AGPAT1 POMGNT1 EPHX2 LTA4H UCKL1 ENTPD1 DCT PIK3C2A HSD3B1 ALAS1 RENBP UPP1 PLCD3 FASN GALNT9 PLCB4 B4GALT5 CYP17A1 NDUFC2 ENO3 PGAM1 CERS4 TM7SF2 NEU4 CES1 NDUFA7 GSS LIPF SIRT1 NT5C1A ADSS2 ITPKC AKR1C1 NDUFS4 AKR1C3 CERS1 NDUFA8 GSTK1 UGT2B28 AGXT2 OCRL NDUFA10 GSR EPRS1 CA5A PHACTR1 PYGM ACAT1 PTGES2 OXCT1 PCBD1 AMY1C PNPLA2 NANP NAMPT GUCY1A2 PFKFB2 BDH1 GSTM3 PPCS CYP2B6 ALDH3A1 SCD5 UQCRH B4GALNT1 POLD4 CAT PDE5A B3GNT5 GCNT2 ITPKB XXYLT1 ATP6V1C2 NDUFB9 PDXK CHST13 FUT4 CHST1 ATP5PD KMT2B GCNT4 TK1 POLR2L ACSM1 PIGM XDH ME1 NOS3 MTMR3 PMM2 SPHK2 FAH POMK PIGV SDHC UMPS PNPLA3 DLD PRDX6 ACP5 DERA CDIPT FUT2 NTPCR GCLM PISD DHFR PLA2G1B ATP6V1F B3GNT3 GRHPR GUSB COX5B FIG4 B3GALT5 SYNJ2 GAD2 ATP6V1A LCLAT1 SUCLG2 SLC33A1 AKR1A1 AGPAT4 ST6GALNAC3 PRPS2 GSTM1 NPR1 PSAT1 INPP5J PTGS1 ALG5 GCNT1 HSD17B3 NDST3 COX7B2 SIRT2 GART SULT2B1 NDUFA12 EOGT ALG14 ALG10B MBOAT1 ETNPPL PIGZ TBXAS1 ACER2 GALNT5 DGKH EHHADH LSS RDH8 QPRT FADS1 CPOX ALDH7A1 PDE3A ATP5MC1 ALDOA DOLK THEM5 ELOVL1 DEGS2 ACADM GNE PPT1 ST3GAL3 ETHE1 PRIM2 FPGS SGPL1 AK3 PLCD1 MAN1C1 TP53 SOAT1 PDHA2 INPP5D ATP5PF DGKZ DTYMK SMYD3 FUCA2 CA14 POLA1 TPH1 OAT ADSL SUCLA2 TYR ECHS1 SRD5A1 ATP5MC3 OPLAH TKT ACSL4 PPOX GALM PAPSS2 ZMPSTE24 UAP1L1 CYP2C9 DCTD SHMT2 GALNT12 KMT5B ADCY8 CYP2D6 CYP2A13 FBP1 PIGQ GPCPD1 CYP2C19 GUCY2F GADL1 ADCY7 ATP6V0D2 ACYP1 NT5M MGAT4C PGK1 HSD17B10 HDDC3 COX11 PLA2G7 HPD PI4K2B CKM COX10 DCTPP1 CYP4F3 AOC1 SGPP2 ACHE CA5B ACP1 ELOVL7 PAICS ACSBG1 HEXA PDE8B PFKP CSAD NME4 SGMS2 TFRC GOT1 MPI GGT5 ALDH18A1 RRM1 B3GALT1 COLGALT1 PANK3 TPMT GYS1 AOX1 GYG1 PGM3 KMT5A ACSL5 ATP5F1C ATP5MC2 ALOX5 FKTN ICMT GSTA1 HS6ST1 ATP4B PCCB MGAT5B POLR2F ASL FUCA1 HACD1 NF1 ADA2 IDS COQ6 HS3ST2 APC GPD1 GAD1 CYP27C1 MTMR14 DPAGT1 BPNT2 GUCY1B1 MRI1 GPX7 SRD5A3 ACSL3 UQCRHL HGSNAT PI4KB RETSAT ALDH3B2 CHPF NUDT16 DGAT1 CYP4A11 EXTL3 PNMT POLE4 CDS2 LIAS CARNMT1 PDE7A NFS1 CYP19A1 PANK4 CERS2 ADCY3 ADSS1 AMPD2 LPCAT4 BBOX1 PLA2G12A ELOVL2 FBP2 PMM1 DGKQ GALNT15 KMT2C LPCAT2 MDH1 LIPT1 UGT2A3 ATP6V0A1 GPX8 NDUFA3 ALDH8A1 GSTM5 SPAM1 HSD11B1L HSD11B2 ETNK2 MAN1A1 RCE1 COQ5 DBH MOCS2 GYG2 COX7A2 MGAT2 PAFAH1B2 ALG13 COX7A2L GSTT2B POLR3B FUT9 ALDH4A1 CYP2U1 COX5A ATP6V1B2 MTMR2 GDPD1 IVD GGT6 LDHD HDC PDSS1 PRPS1L1 PECR CBR1 CA9 CYB5R3 PIK3CD DHDH LAP3 WT1 TPK1 CA4 ACOT12 SMAD4 COXFA4 LBR HMOX1 GPX4 CH25H CYP2S1 HMGCS1 UQCRFS1 P4HA1 AMACR NDUFB8 HS2ST1 MTHFD1 ECHDC1 LPGAT1 ACADS POFUT2 PDSS2 SPR TKTL2 BCO1 SETDB2 POLR2K DGKD MAT1A GGT7 ALDH1L2 HK3 ECI1 CA12 GSTA2 SIRT5 LPL PFKFB4 UGDH DOLPP1 CYP1A1 NDUFB3 PDE8A DPYD NT5C3A PGAM2 HYAL4 ADPGK PDXP POLR2C NMRK1 ACSM4 CHSY3 NPL CYP51A1 INPP5K PDHX EXTL2 GLS SIRT6 CTH MIOX UROC1 RBKS PC HMGCS2 MAN2A2 CDO1 PNPLA4 PGLS ELOVL6 NT5E LTC4S PIGU COX17 CYP21A2 CYP26C1 PYCR2 RGN UPRT PIGB ENOPH1 COX6C PPCDC EHMT2 SI GCK PIGC HS6ST2 ITPK1 CHST7 GALNT7 SRD5A2 PIPOX ALDH1A3 ACLY ALDH1L1 PNPLA7 NDST4 AWAT2 DHRS11 ALG6 MTMR6 DHODH CHST11 FMO2 MTMR1 RRM2B CHDH PLA2G4B CYP3A4 AK4 FKRP LPCAT1 GLUD1 LARGE2 CERS3 PTGES3 GPX3 COX6A2 B3GAT2 THEM4 MOCS1 PNPLA6 PAFAH1B1 PLPP1 OGT PLA2G6 SMAD2 MINPP1 AFMID SMYD1 GALNT14 MOGAT2 KYAT3 CA3 NMNAT3 AGPS SPHK1 PCCA UQCRQ VNN1 CHPF2 STS GNPAT COMT B3GALNT2 CMPK2 DHRS4L2 GPHN PRUNE1 PDE4D INPP4B IDUA UGT2A1 AMPD3 CPT1B NDUFB2 SELENBP1 INPP4A SLC27A5 ASH1L ADH1A SEPHS1 GLUD2 GSTZ1 ST20-MTHFS UPP2 SMOX PLCE1 JMJD7-PLA2G4B NF2 POLR3C HAL PIP5K1B NDUFAB1 ITPKA CYCS MGAT4A XYLT1 GFUS MAT2A AGK PLPP5 INPP5B CYP7B1 SAT2 AGA POLR3K AGL POLR1H PLA2G15 BCAT1 BHMT POLR3GL TXNRD3 HAGH DGKK LDHB POLR2B MCCC1 MTHFD2L IMPDH1 AGMAT LDHA CYC1 ACMSD ALG12 EHMT1 AKR7A3 GALC GANAB NAGK AHCY NUDT2 GALNT8 GGPS1 AHCYL1 GNMT CARNS1 PHYKPL BAAT SPTLC3 HS3ST3A1 PIK3C2G NDUFS6 ATIC PRODH2 CYP46A1 HSD3B2 SGSH HMBS DHRS3 CYB5R1 ST6GAL2 NDUFV3 NADK2 POFUT1 MOCOS NDUFS1 MAT2B UGP2 COX6B2 ALDOB POC1B-GALNT4 PIGA ATP5F1D TECR OXSM PDE1A PFKM TREH ST3GAL4 AKR1B1 B3GALT6 PPA1 ENTPD4 GSTT2 HSD17B6 GMDS ACSBG2 GLO1 CYP2C8 TALDO1 DBT MCEE SRM ATP5PB CYP7A1 ACOT8 PTGS2 ATP6V1D ACSS3 SQLE GALNT1 POLR1B CYP2C18 VNN2 LALBA UROS MCAT GALNT10 PANK1 MIF SORD ALOX12B UGT2B7 TXNRD2 PGM2 KYAT1 ADCY5 PLA2G4E CHST8 GALNT2 OGDHL ATP6V1G1 COX7C SHMT1 UQCR11 NDUFB10 ENPP7 PHGDH MGAT4B CNDP1 EZH2 COX6A1 SPTLC2 MPO HK1 NT5C1B-RDH14 ACSS1 CNDP2 UGT2B4 QDPR KDSR B4GALNT4 NSD2 GPAM POLD3 PIK3C3 ALG9 KMT2D SGMS1 ACADVL ATP6V1E1 PRDM6 GPI POLR2H INMT SMS PKM CYB5R5 ALG1 B4GALT7 NAGA CKMT2 GMPS ODC1 ATP5MF GBA1 G6PC1 ATP5F1B DEGS1 CYP11A1 PNLIPRP3 ASPDH CHST12 ADH6 NAT1 AMT ACOX3 MPST PYGL NDUFA13 CYP27B1 HLCS PNPT1 AK6 MANBA MAN2C1 HSD17B2 NEU2 PCYT1A DNMT3A DHDDS POLE2 EARS2 NDUFS7 ST6GAL1 RFK AGPAT3 UGT2B11 PDE3B GPT ATP12A GPX5 PIGT GPLD1 BTD ASAH1 CD38 OGDH ENGASE GPAT2 GUCY2C GLYCTK ENTPD2 GSTM4 NDUFB1 OXCT2 DHCR24 GFPT1 ACACA NDUFA11 FNTA CYP4A22 IDNK CYP4F2 ASNS FAR2 H6PD B4GALT2 MFNG DGAT2 B3GNT7 B3GALNT1 P4HA3 NMNAT2 B3GNT6 ENPP1 BLVRB NDUFB11 ATP6V0A2 GNPDA2 PAFAH1B3 ST6GALNAC5 GK2 FHIT RB1 ARSB AGXT FXN CANT1 AUH ASPNAT GANC ACOD1 EBP POLR2J2 B3GAT1 PDE6G PTS HK2 PIP5KL1 FUT6 BCAT2 ATP6V0D1 IDO1 ACAT2 POLD2 HS3ST5 DMGDH A4GALT ABAT TXNDC12 B3GALT4 ATP6V1H PLCZ1 POLE3 CYP26B1 PLD1 RDH11 DAO HACD3 UROD GALT GPD2 GALK1 POLR3G FUT1 GUCY1A1 CYP24A1 SDR16C5 PLCG1 SOAT2 B4GALT3 TMLHE CPT1C PKLR MTAP PIK3CG ACOT4 MGST1 SPTLC1 ALDH3B1 OTC HSD3B7 MTHFS AASS NDUFS8 CYP1A2 CYP2J2 HEXD ACP2 LDHAL6B PIP4K2C POLR1E UGT2B17 ALPG ST6GALNAC6 CYP1B1 DPM1 AMD1 FH HACD2 DDO PGP SARDH ELOVL3 THTPA HPSE2 POLD1 B3GNT4 FUT3 NUDT9 AK9 COQ2 PLA2G12B IDH1 AMY1A TH ATP5MG GPD1L RPE65 SDSL NDUFS2 ALG10 PIGY PIGX NDUFB5 AMY2B KMT2E CRLS1 BCKDHB TPO ADCY9 NDUFV2 IDI2 ACY1 PLA2G4C POMT1 PLA2G2F PAH ME3 DUT DGKG MTHFR PLA2G2D PGS1 GLA NADSYN1 ELOVL5 DDC SACM1L DGKB SDHA CHST3 G6PD ACSM2B PAPSS1 IL4I1 ACYP2 PLA2G5 CEL CSGALNACT2 RDH10 NMRK2 STT3A PCYOX1 DGUOK FMO5 CHST14 DNMT3B GALNT16 HPGDS B2M CA1 ANPEP ALDH2 RIMKLB GOT2 ALG8 HADHA PDE4B MAN2B1 MVK NNMT DPM2 POMT2 UQCR10 POLR2A MAOA ATP6V1C1 ATP6V1G2 NDUFA1 CA13 CA6 HS3ST1 CA8 ADPRM DHFR2 ATP5ME ATP6V0B HCCS HSD17B8 MGAT5 GSTM2 PLOD1 GCNT3 GBA2 GPAT4 FMO1 COX6B1 ASAH2 UQCRC1 SEPSECS NAGLU CPT2 EXT2 GALE POLR1F PLCG2 FUT8 GPX2 PIGO INPP5A PRPS1 UGT1A1 CBR3 LPIN3 PDE11A CTPS1 LHPP LFNG RDH12 ATP6V1E2 HIBCH NIT2 PRIM1 CA2 PIKFYVE NADK ST6GALNAC4 GLYAT SUCLG1 PDE6C INPP5E AKR1C4 SETD7 HSD17B4 AGPAT5 ARG2 PMVK LYPLA1 COX8A B4GALNT3 PIP5K1A CPT1A GALNT17 PLOD3 ARSA CHST4 POLR1D NAPRT GNPDA1 GK CHIA COX4I1 FADS2 GPX6 CES2 COX4I2 GGH PGD NDUFA2 AADAT FDPS HAO1 PLA2G4F ADCY6 SIRT4 PLCB1 COLGALT2 DNMT1 SELENOI ALDH1A1 L3HYPDH SETD1A SQOR PRDM9 AMDHD2 GALNT3 SMPD1 TKFC PDE6D UCK2 ADH4 DGKI TGDS COX7A1 ALG11 KYNU TBP PLCD4 ASRGL1 GMPPA PDE4C ENOSF1 ACSL6 MMAB UGT8 NEU1 B3GLCT GNPNAT1 NMNAT1 SETD1B MBOAT7 G6PC2 URAD MBOAT2 GSTO1 A3GALT2 AK7 DSE IDH2 PIGP DHRS9 CHAT NUS1 ST3GAL2 B4GALT6 SEPHS2 GSTT1 MAN2B2 FNTB PGAM4 ARG1 COASY EPHX1 SULT2A1 NDST2 ACTB HSD11B1 ATP6V1B1 CKMT1A PIGW LYPLA2 GUCY2D ELOVL4 ISYNA1 PLCB2 ADO MDH2 ATP6V0E1 CYP11B2 PRXL2B PGM2L1 AMDHD1 ADK AGPAT2 HSD17B1 TXNRD1 CSGALNACT1 CA7 PDE10A PDE9A GCAT CMAS RIMKLA XYLB PPAT HGD DAD1 MECR CMPK1 CYP2F1 NME7 MTMR7 ADCY4 ACSM6 PLB1 GDA GNS HPRT1 PLA1A POLR2I PLPP3 POLE MTHFD2 COQ7 RXYLT1 MMUT ACOT2 NAT8 BHMT2 C1GALT1C1 CHSY1 L2HGDH GSTP1 ATP4A LARGE1 ADCY10 GGCT UCK1 POLR3A GMPPB LIPC ALDH3A2 TYRP1 PLA2G10 HMGCL FAHD1 GAL3ST1 NOS1 NT5C NT5C2 TDO2 EZH1 NME3 POLR3F PLOD2 TUSC3 HAAO NAGS NEU3 UGCG ALAD PPIA PIK3CB IDI1 POMGNT2 UGT2B10 GSTA3 NT5C3B UGT2B15 NME2 UAP1 TYMP CRYL1 P4HA2 SAT1 NDUFA6 PCK2 TMEM86B NPR2 SCP2 RPIA UQCRC2 AOC3 ASS1 ST8SIA5 PIP4K2A RPLP0 ACSM3 ACOT1 SC5D BCKDHA ALOX15 HIBADH ATP6V0E2 PLA2G4D TST FAR1 SETDB1 GATM PCYT2 PFAS HYI NDUFB6 PRDM7 AOC2 POLR2G CYP8B1 ADH1B HMGCR ADCY2 ADH7 HADHB ACOX2 CKMT1B GSTA5 PLD4 PI4K2A GGCX PYGB ME2 MGST2 ENO4 GUK1 DGLUCY PCK1 HS6ST3 MAN1B1 LRAT CYP3A5 PNPO TPI1 G6PC3 SUV39H2 HMOX2 PRODH MOGAT1 PPA2 NME1 GCSH CAD ADCY1 GALNTL6 CPS1 AK1 AKR1C2 NDUFC1 IDH3A SCD B4GALT1 ST3GAL1 GGT1 MCCC2 HPSE ENO2 HYAL1 AMY2A CERS5 POLR2D TKTL1 PIGH PIP4K2B NDUFB4 GALNT11 NDUFS5 BPNT1 PDHA1 ALLC NDUFV1 PCBD2 ACER3 PGK2 POLR1A CERS6 PLD2 ASPA SETD2 C1GALT1 MTM1 ATP6V0C GAA MVD TAT ITPA CDS1 GALNT4 SCLY HMGCLL1 LPIN2 AANAT CYP4F8 SDHB ALG3 RFNG KMT2A HYAL3 PDE1C NDUFC2-KCTD14 CHPT1 NSD1 ABO UST MLYCD PAFAH2 GCLC PFKFB1 ENPP3 HEPH PLA2G4A PIGL FECH GLS2 ST8SIA1 PGM1 HEXB ATP6V0A4 INPPL1 RRM2 PIGF GCDH GAPDHS VKORC1 ENPP2 DDOST

Column: 41467_2025_67452_MOESM3_ESM.xlsx-Supplementary_Data_3-Unnamed_63
Genes (17): CHUK OXSR1 AKT2 PBK ROCK1 CDK5 IKBKB CDK1 PAK2 AKT1 EGFR JAK1 SCYL2 STK38 ROCK2 SRC PRKDC
